Gene lists read by software from the paper's tables and supplementary files (Rummagene). Names were converted to human gene symbols, whatever the organism studied; row order is not kept.

Genes (13): LIG4, EXO1, UBE2N, RNF168, BRCA1, MRE11, ATR, UBE2I, RNF8, PIAS4, ATM, BLM, PIAS1
Column: pone.0077206.s002.docx-0-Gene
Caption: Lentiviral particles bearing short hairpin RNA (shRNA) against different messenger RNAs (see **Table S1**)  List of shRNA used in this work. (DOCX)  Click here for additional data file

Genes (6): ATM, RNF168, ATR, UBE2N, UBE2I, RNF8
Column: pone.0077206.s007.docx-0-shRNA; pone.0077206.s008.docx-0-shRNA
Caption: Percentage of GFP and RFP expressing-cells from the BFP-positive pool in the SSR 1.0 system upon shRNA-mediated downregulation of the DNA damage response. (DOCX)  Click here for additional data file

Paper: PMC3796453
